Gene lists read by software from the paper's tables and supplementary files (Rummagene). Names were converted to human gene symbols, whatever the organism studied; row order is not kept.

Genes (7): C2 C3 C4A C5 C6 C7 C9
Column: materials-12-03786.nxml--Sample
Caption: permeability test results for the fibre concrete and the plain concrete are shown in **Table 4**  Protective quality of the air permeability of concreteC0C1C2C3C4C5C6C7C8C9

Paper: PMC6888601
